Source: Rummagene, which extracts columns of genes from supplementary tables. Genes are given as human symbols even where the study used another organism, and not in the table's order.

Genes (14): FOSL1, IFIT1, STEAP3, TLR7, GAPDH, PHLDB2, SDC1, ADAM8, ARL3, TNFRSF8, ITGA5, BEX1, FBXO16, POU3F2
Column: btt-19-157.nxml-Table_1-Primer_Set

Paper: PMC11980931
